Paper: PMC12078506
Gene lists read by software from the paper's tables and supplementary files (Rummagene). Names were converted to human gene symbols, whatever the organism studied; row order is not kept.

Column: 41598_2025_Article_95732.nxml-Table_1-Formulation_code; 41598_2025_Article_95732.nxml-Table_6-Formulation; 41598_2025_Article_95732.nxml-Table_7-Formulation
Genes (10): ATP5PF F11 F5 F10 F12 F3 F7 F9 F8 F2
